Source: Rummagene, which extracts columns of genes from supplementary tables. Genes are given as human symbols even where the study used another organism, and not in the table's order.

Genes (263): AR, ARNT2, ATF1, ATF2, ATF3, ATF4, ATF5, ATF6, BACH1, BANP, BCL3, BCLAF1, BDP1, BHLHE40, BMAL1, CBX3, CEBPB, CEBPD, CEBPG, CEBPZ, CHD1, CHD2, CREB1, CREB3, CREB5, CREM, CTCF, CUX1, DBP, DEAF1, DMRT2, DMRTA1, E2F3, E2F4, E2F6, EGR1, EIF5A2, ELF1, ELF2, ELF3, ELK3, ELK4, EMX1, EMX2, EP300, ERF, ESRRA, ESRRG, ETS1, ETS2, ETV2, ETV5, ETV6, EWSR1, FHL2, FOS, FOSB, FOSL2, FOXI1, FOXJ3, FOXK1, FOXK2, FOXO1, FOXO3, FOXP1, FOXP4, GABPA, GABPB1, GATA2, GATA3, GLIS2, GLIS3, GTF2F1, GTF3C2, HCFC1, HDAC1, HDAC2, HDAC6, HES1, HLF, HMBOX1, HMGB3, HMGN3, HNF1A, HNF1B, HNF4A, HNF4G, HOXA3, HOXA5, HOXA7, HOXA9, HOXB2, HOXB3, HOXB5, HOXB6, HOXB7, HOXB8, HOXB9, HOXC10, HOXC9, HOXD10, HOXD9, ID2, IRF1, IRF2, IRF3, IRF6, IRF7, IRF8, IRF9, IRX1, JUN, JUNB, JUND, KDM5A, KDM5B, KLF10, KLF13, KLF15, KLF2, KLF3, KLF4, KLF5, KLF9, LTF, MAF, MAFB, MAFF, MAFG, MAFK, MAX, MAZ, MECOM, MEF2C, MEF2D, METTL14, MGA, MITF, MLX, MLXIPL, MTA3, MTF1, MXD1, MXD4, MXI1, MYC, MYEF2, MZF1, NELFE, NF1, NFATC3, NFE2L1, NFIB, NFIC, NFIL3, NFKB1, NFYB, NFYC, NPAS2, NR1H3, NR1H4, NR2C1, NR2C2, NR2F1, NR2F2, NR2F6, NR3C1, PATZ1, PAX2, PGAM2, PLAGL1, PML, POLE3, POLE4, POLR2A, POU2F1, POU3F3, PPARA, PPARGC1A, PRDM1, PRDM16, RAB2A, RAD21, RARA, RBBP5, RBPJ, RCOR1, REL, RELA, RELB, REST, RFX1, RFX5, RREB1, RXRA, RXRB, SIN3A, SMARCA4, SOX4, SOX6, SP1, SPI1, SREBF1, SREBF2, SRF, STAT1, STAT2, STAT3, STAT5B, STAT6, SUPT20H, SUZ12, TAF1, TAF7, TBL1XR1, TBP, TBX2, TCF12, TCF4, TCF7L2, TEAD1, TEAD4, TEF, TFAP2A, TFAP2B, TFCP2L1, TFDP1, TFDP2, TFE3, TFEC, TGIF1, THAP1, THAP11, TOPORS, TRIM24, TRIM28, TRPS1, U2AF1, UBTF, USF2, XBP1, XRCC4, YY1, ZBTB18, ZBTB7A, ZBTB7B, ZC3H11A, ZEB1, ZFHX3, ZFX, ZMIZ1, ZNF226, ZNF358, ZNF362, ZNF426, ZNF467, ZNF652, ZNF704, ZNF76, ZNF84, ZNF90, ZNF91, ZRSR2
Column: CTM2-12-e1010-s001.xlsx-Sheet1-TF
Caption: Supporting Information  Click here for additional data file

Genes (8): ATF3, B2M, HNF4A, MDK, PAH, PSMB9, TF, TNFSF10
Column: CTM2-12-e1010-s007.xlsx-Sheet1-Supplementary_Table_S6_The_enriched_best_motif_of_high_confidence_of_HNF4A
Caption: Supporting Information  Click here for additional data file

Genes (71): ABAT, ACO1, ACSM2A, ADM, AFP, AGMAT, AGXT, AK4, ALB, ALDH1B1, ALDH4A1, ALDH6A1, AQP1, ASPDH, ASS1, BBOX1, C2, CAPN3, CCNG1, CDH2, CDH6, CLSTN2, CLTRN, CUBN, CXCL14, DAB2, DAO, DDC, DIO1, DPEP1, DPYS, EHHADH, FBXL5, FTL, GAMT, GATM, GGACT, GLTPD2, HADH, HIBADH, HIBCH, IDH1, IRF1, KIAA1191, LEAP2, MGST1, MLXIPL, MSRB1, MT1F, MT1X, NPL, NR1H4, PAH, PBLD, PIGR, PLG, PRODH2, PSAT1, SELENOP, SEMA5A, SERPINA1, SLC22A12, SLC22A2, SLC22A8, SLC3A1, SLC47A2, SLC6A19, SLC7A8, SUSD2, THY1, XPNPEP2
Column: CTM2-12-e1010-s007.xlsx-Sheet1-Unnamed_1
Caption: Supporting Information  Click here for additional data file

Genes (151): AAMDC, ABCC9, ABHD14B, ACY3, AGXT, AIF1, ALB, ALDH4A1, ALDOB, ANK2, ANXA4, AQP2, AQP3, AQP6, ASAP2, ASS1, ATP6V0D2, ATP6V1B1, ATP6V1G3, BBOX1, BCKDHB, BOK, C3, CA2, CAGE1, CALB1, CAPN3, CCL3, CCL4, CD2, CD3D, CD52, CD69, CHRDL1, COL27A1, CRHBP, CRYAA, CST7, CUL3, DCXR, DDC, DEFB1, DHRS4L2, DPEP1, EMCN, ENG, EPCAM, ERRFI1, FABP1, FCER1G, FGB, FXYD4, GATM, GNLY, GPX3, GSTA1, GSTA2, GSTP1, GZMB, GZMH, GZMK, HAO2, HLA-DPA1, HLA-DPB1, HLA-DRA, HPD, HSD11B2, IFI27, IGFBP2, IGFBP5, IL1B, IL32, IL7R, INMT, JCHAIN, KNG1, KRT19, KRT7, L2HGDH, LGMN, LPP, LYZ, MFAP3L, MGP, MIOX, MMP7, MRO, MT1E, MT1G, MT1X, MTMR1, NKG7, OGDHL, OPHN1, PAH, PCK1, PCK2, PCSK1N, PDK4, PDLIM5, PKHD1, PLAT, PLPP3, PNO1, PODXL, PRAP1, PRF1, PRODH2, PSAT1, PTER, PTGDS, PTPRC, PTPRCAP, RASSF4, RBP4, RGS2, RGS5, RHCG, RNASE1, RNF186, S100A2, SCNN1G, SFRP1, SHLD2, SLC12A1, SLC17A3, SLC22A7, SLC22A8, SLC26A7, SLC4A1, SLC7A8, SLC9A4, SOD2, SPINK1, SPP1, STC1, SYNE2, TFPI, THY1, TIMP3, TMEM213, TMEM52B, TPM1, TPSB2, TYROBP, UBD, UGT2B7, UMOD, UPP2, VCAM1, WFDC2
Column: CTM2-12-e1010-s002.xlsx-top10_diff_genes_wilcox_tissue-gene
Caption: Supporting Information  Click here for additional data file

Genes (196): A2M, ABCA5, ACSM2A, ACSM2B, ACTG1, ADGRF5, ADM, AEBP1, AFM, AKNA, ALDH1A2, ALDOB, ALPK2, ALS2CL, AMN, AMY2B, ANK2, AQP2, AQP6, ARL4D, ATF3, ATP6V0A4, ATP6V1C2, BHLHE40, BTG2, CA8, CADPS2, CALB1, CALD1, CASR, CCN1, CCN2, CD74, CFH, CKB, CLDN1, CLDN16, CLIC5, CLNK, CPEB4, CREB5, CRYAB, CUBN, CXCL12, CYP3A5, CYP4A11, DGKI, DMRT2, EGF, EGFL7, ELN, EMCN, ERRFI1, F11, FKBP5, FSTL3, FTCD, FTL, FXYD4, G6PC1, GATA3, GDF15, GP2, GPAT3, GPSM2, GPX3, H1-0, H1-2, H1-3, H1-4, H2AC18, H2AC6, H2BC21, H3-3B, HCAR2, HSD11B2, HSPA1B, HSPB1, ID1, ID3, IER3, IFITM10, IGFBP5, IL10RA, IL18, IL7R, INSRR, ITGA4, ITGA6, ITGB6, ITGB8, KLHL3, KNG1, KRT19, KRT7, LIMS1, LMNA, LRP2, MAGI2, MEIS2, MGP, MIOX, MRPS6, MS4A1, MT-ATP6, MT-ATP8, MT-CO2, MT-CYB, MT-ND1, MT-ND2, MT-ND3, MT-ND4L, NFASC, NFE2L2, NR4A1, NR4A2, NTNG1, PAH, PAPPA2, PCDH9, PCK1, PDE10A, PDGFRB, PDLIM3, PECAM1, PGAP4, PIK3C2G, PLA2R1, PLAT, PLCG2, PLPP1, PODXL, PRODH2, PROM1, PTH1R, PTPRB, PTPRC, PTPRO, PTPRQ, RALBP1, RHBG, RNF144B, RNPC3, RP1, S100A2, S100A6, SCNN1B, SCNN1G, SEMA6D, SFRP1, SGK1, SHOC1, SIM2, SLC12A1, SLC12A3, SLC13A3, SLC16A12, SLC22A6, SLC26A4, SLC26A7, SLC2A3, SLC34A1, SLC36A2, SLC4A11, SLC4A7, SLC4A9, SLC5A12, SLC6A13, SLC8A1, SLC9A4, SLCO2A1, SOD2, SPARCL1, SPP1, STK17B, TCIM, TFAP2B, THBS1, TIMP3, TIPARP, TMEM101, TMEM207, TMEM52B, TPM1, TRIM50, TRPM6, TRPM7, TSC22D2, UAP1, UGT1A8, UGT2B7, UMOD, USP2, VCAM1, ZNF331, ZNF385D
Column: CTM2-12-e1010-s004.xlsx-top10_diff_genes_wilcox_dim20-gene
Caption: Supporting Information  Click here for additional data file

Genes (766): ABCD3, ABRACL, ACADM, ACADSB, ACADVL, ACAT1, ACMSD, ACO2, ACOT13, ACOX1, ACSL1, ACSM2A, ACTB, ACTG1, ACTN4, ADD3, ADI1, ADM, AGPAT3, AGT, AGXT, AIMP1, AK2, AK6, AKR1C1, AKR7A3, ALB, ALDH4A1, ALDOB, ANGPTL3, ANXA2, AOC1, AP1M2, APLP2, APOE, AQP1, ARF6, ARG2, ARID5B, ARL1, ARL3, ARLN, ARPC3, ARRDC3, ASRGL1, ASS1, ATF3, ATF4, ATOX1, ATP1B1, ATP5F1A, ATP5F1B, ATP5F1C, ATP5MC1, ATP5MC3, ATP5ME, ATP5MF, ATP5MG, ATP5MK, ATP5PB, ATP5PD, ATP5PF, ATP5PO, ATP6V0B, ATP6V0E1, ATP6V0E2, ATP6V1B2, ATP6V1D, ATP6V1E1, ATP6V1F, AZGP1, B2M, BBOX1, BCAT2, BDH2, BHLHE40, BHMT, BHMT2, BIRC2, BKGD, BLVRB, BNIP3, BNIP3L, BOLA3, BRI3, BTF3, BTG2, C1orf115, C3, CA11, CACYBP, CALM1, CALML3, CALR, CAMK2N1, CAMTA1, CAPG, CAPNS1, CAT, CAV2, CBR1, CBX6, CCDC85B, CCL15, CCL2, CCL3, CCL3L3, CCND1, CCNI, CD24, CD52, CD59, CD63, CD74, CD9, CDC26, CDH2, CDHR5, CDK2AP2, CEBPZ, CEBPZOS, CFB, CFI, CHCHD10, CHCHD2, CHP1, CHURC1, CIAO2A, CIRBP, CISD1, CISD2, CITED4, CKB, CKS2, CLDN10, CLDN4, CLIC1, CLTRN, CLU, CMC1, CMC2, CMIP, CNIH4, CNPY2, COA4, COA6, COL18A1, COLEC11, COMMD1, COMMD8, COPE, COPZ1, COTL1, COX14, COX17, COX4I1, COX5A, COX5B, COX6A1, COX6A2, COX6C, COX7A1, COX7A2, COX7B, COXFA4, CRIM1, CRIP1, CRIP2, CRYAB, CRYZ, CSRP2, CST3, CSTB, CTBP1, CTDNEP1, CTNNB1, CTSA, CTSB, CTSD, CTSH, CTSL, CTXN3, CWC15, CXCL14, CXCL2, CYB5A, CYBA, CYC1, CYCS, CYFIP2, CYSTM1, DAB2, DAD1, DAZAP2, DBI, DCTN3, DCXR, DDAH1, DDB1, DDC, DDT, DDX17, DDX24, DDX3X, DECR1, DGCR6L, DHRS4, DHRS4L2, DMKN, DNAJA1, DNAJB11, DNAJC12, DNAJC15, DNAJC19, DPY30, DPYS, DPYSL2, DSTN, DUSP1, DUSP23, DYNLL1, DYNLL2, EAF2, EBP, ECHDC3, ECI2, EEF1A1, EEF1D, EEF2, EGR1, EHD1, EIF1, EIF1AY, EIF3K, EIF4B, EIF4EBP2, EIF4G2, ELOC, ELP5, EMC7, ENY2, EPB41L3, ESD, ESRRA, ETNK2, EXOSC6, EZR, FABP1, FABP3, FAM162A, FBXL5, FBXO21, FKBP2, FKBP3, FLOT1, FMO1, FOLR1, FOS, FOSB, FTCD, FTL, FXYD2, FXYD4, G0S2, G3BP1, GABARAPL1, GABARAPL2, GADD45B, GAMT, GAPDH, GATM, GCSH, GHITM, GK, GLRX, GLRX2, GLUL, GLYAT, GNAS, GNG5, GOT1, GPAT3, GPT2, GPX1, GRHPR, GRN, GRPEL1, GSTA1, GSTK1, GSTP1, GTF2A2, GTF2H5, GTF3C6, GUK1, H1-2, H2AC6, H2BC5, HABP4, HADH, HAGH, HAPSTR1, HERPUD1, HGD, HIBCH, HIGD2A, HINT1, HLA-DRA, HLA-DRB1, HMGCS2, HMGN3, HMGN5, HMOX1, HMOX2, HNRNPA1L2, HNRNPC, HNRNPD, HNRNPDL, HNRNPF, HNRNPH1, HNRNPU, HSD11B2, HSD17B10, HSP90AA1, HSP90B1, HSPA5, HSPA8, HSPB1, HSPE1, IAH1, ID2, IDH1, IER2, IER3IP1, IFI35, IFI6, IFITM2, IFITM3, IFT25, IGFLR1, IL32, ILF2, IMPA2, IRF1, ISCA2, ISCU, ISG15, ITGAV, ITGB8, ITM2B, ITM2C, IVNS1ABP, JCHAIN, JPT1, JUN, JUNB, JUND, KGD4, KHK, KIF12, KL, KLF10, KLF6, KRT19, KRT7, LACTB2, LAMTOR5, LAP3, LASP1, LDHA, LDHB, LGMN, LONP1, LSM1, LSM3, LTF, LY6E, LYG1, MACROD1, MAF, MAL, MAL2, MALSU1, MANF, MAOA, MAP1LC3B, MAPK1, MAT2B, MCCD1, MCRIP1, MCRIP2, MCTS1, MDH1, MDH2, METRN, METTL5, MGST1, MGST2, MGST3, MICOS10, MIEN1, MIF, MIX23, MLEC, MMP24OS, MMP7, MORN2, MPC1, MPC2, MPLKIP, MRPL13, MRPL18, MRPL19, MRPL21, MRPL32, MRPL34, MRPL35, MRPL36, MRPL41, MRPL47, MRPL50, MRPL51, MRPS15, MRPS18C, MRPS23, MRPS25, MRPS33, MT-ATP6, MT-CYB, MT-ND2, MT-ND4, MT-ND4L, MT-ND5, MT1E, MT1F, MT1G, MT1H, MT1X, MT2A, MTCH2, MTIF3, MTLN, MYL12A, MYL12B, MZT2B, NAA20, NACA, NAPSA, NAT8, NAXE, NBEAL1, NDRG1, NDUFA1, NDUFA12, NDUFA5, NDUFA6, NDUFA8, NDUFAB1, NDUFAF3, NDUFAF4, NDUFAF8, NDUFB10, NDUFB11, NDUFB2, NDUFB3, NDUFB4, NDUFB5, NDUFB6, NDUFB8, NDUFB9, NDUFC1, NDUFC2, NDUFS3, NDUFS4, NDUFS5, NDUFS7, NDUFS8, NDUFV2, NFIA, NFKBIZ, NFU1, NIT2, NKAIN4, NME5, NOL7, NONO, NOP53, NPLOC4, NPR3, NQO2, NREP, NSMF, NTN4, NUDT5, NUDT8, OAT, OCIAD2, OGDH, OGDHL, ORMDL2, PA2G4, PABPC1, PABPN1, PAH, PALM, PANK1, PAQR7, PARK7, PBLD, PBX1, PCBD1, PCBP1, PCBP2, PCK1, PCP4, PCSK1N, PDCD5, PDHA1, PDIA6, PDK2, PDK4, PDZK1, PDZK1IP1, PEPD, PFDN2, PFKL, PFN2, PGK1, PGPEP1, PINK1, PLAAT2, PLAAT3, PLAAT4, PLGRKT, PLIN2, POLR2E, POLR2K, POMP, PPA1, PPA2, PPCS, PPDPF, PPIB, PPP1CB, PPP1R15A, PPP2CB, PPP2R1A, PRDX2, PRDX6, PRODH2, PRR13, PSAP, PSAT1, PSMA2, PSMA3, PSMA4, PSMA5, PSMA7, PSMB2, PSMB3, PSME1, PSME2, PTBP1, PTER, PTGR1, PTH1R, PTPA, PTS, PXMP2, RAB5IF, RAC1, RARRES1, RARRES2, RBKS, RBM3, RBP4, RBPMS, REEP5, REG1A, REXO2, RGN, RHOC, RIDA, RNF181, RNF186, RNF187, RPL17, RPL28, RPL31, RPL32, RPL35, RPL36, RPL36A, RPL37, RPL37A, RPL38, RPL4, RPL41, RPLP0, RPLP1, RPS10, RPS12, RPS15A, RPS17, RPS19, RPS2, RPS21, RPS24, RPS26, RPS27, RPS27L, RPS28, RPS29, RPS3, RPS9, RPSA, RTN4, RTRAF, RWDD1, S100A1, S100A13, S100A2, S100A4, S100A6, SAP18, SBDS, SDC1, SDCBP, SDF2L1, SDHB, SDHC, SDHD, SDSL, SEC11C, SEC61B, SELENOK, SERPINA1, SERPINF2, SET, SF3B6, SFT2D2, SH3YL1, SIGIRR, SKP1, SLC22A8, SLC25A1, SLC25A10, SLC25A4, SLC25A5, SLC2A4RG, SLC3A1, SLC43A2, SLC51B, SLC5A12, SLC6A19, SLC7A8, SLIRP, SMIM24, SMIM26, SNRPB2, SNRPF, SNRPG, SOCS3, SOD1, SOD2, SOD3, SOX4, SOX9, SPATS2L, SPCS1, SPCS2, SPCS3, SPIN1, SPINT2, SPP1, SPTBN1, SQSTM1, SRP14, SRSF2, SRSF6, SSB, SSBP1, STARD7, STAU1, STOML2, STUB1, SUCLG1, SUCLG2, SUSD3, SYCE1L, TACSTD2, TAF10, TAF9, TALDO1, TAX1BP1, TBCA, TCEA2, TFDP1, THBS1, THNSL2, THOC7, THY1, TIMM10, TIMP1, TINAG, TKFC, TMEM126A, TMEM126B, TMEM141, TMEM147, TMEM14A, TMEM167A, TMEM176B, TMEM205, TMEM37, TMEM59, TMSB10, TMSB4X, TNFSF10, TP53INP1, TPRG1L, TPRKB, TPT1, TRAPPC4, TRIM6, TSPAN1, TSPAN33, TSPYL1, TUBA1C, TUBB, TXN, TXNDC17, TXNIP, TXNL1, UBB, UBR4, UBXN6, UFC1, UGP2, UMOD, UQCR10, UQCRB, UQCRC2, UQCRFS1, UQCRH, UQCRHL, USH1C, USP22, VAMP8, VAT1, VDAC1, VDAC2, VEGFB, VIM, VPS29, WDR18, WFDC2, WHR1, XPNPEP2, YIF1A, YWHAZ, ZC3H15, ZCRB1, ZFAND5, ZFP36, ZFP36L1, ZNF358
Column: CTM2-12-e1010-s009.xlsx-PTdeg_20220519-PT
Caption: Supporting Information  Click here for additional data file

Genes (2208): A1BG, A2M, AAK1, AAMDC, ABCA1, ABCA8, ABCC9, ABHD10, ABHD13, ABHD14A, ABHD14B, ABI3BP, ABRACL, ACAA2, ACAD8, ACADSB, ACAT1, ACMSD, ACO1, ACO2, ACP1, ACSS2, ACTG1, ACTN4, ACTR10, ACTR1A, ACTR1B, ACTR2, ADAM12, ADAM15, ADAM9, ADGRA2, ADGRF5, ADH1B, ADIRF, ADISSP, ADK, ADNP, ADPRS, ADRA2A, ADSS2, AEBP1, AFAP1L2, AFF4, AFMID, AGO2, AGPAT2, AGTR1, AGTRAP, AHCYL1, AHNAK, AHR, AIMP1, AIP, AK1, AK2, AK6, AKAP9, AKR1B1, AKR1C1, AKR7A2, ALDH16A1, ALDH1A1, ALDH2, ALDH3A2, ALDH6A1, ALDH7A1, ALDH9A1, ALDOB, ALG5, ALG8, ALKBH5, ALKBH7, ALX1, AMFR, AMN1, ANAPC11, ANAPC13, ANAPC16, ANAPC5, ANG, ANGPT1, ANGPTL1, ANGPTL3, ANGPTL4, ANK3, ANKRD11, ANKRD12, ANKRD49, ANKRD50, ANKRD65, ANO6, ANP32B, ANTKMT, ANXA1, ANXA2, ANXA4, ANXA7, AP1S2, AP2S1, AP3D1, AP3S1, APBB2, APCDD1, APEX1, APMAP, APOBEC3G, APOC1, APOE, APOL1, APOL6, APOO, APRT, APTX, AQP1, AR, ARB2A, ARCN1, ARF4, ARFGAP3, ARFRP1, ARHGAP15, ARHGAP18, ARHGAP5, ARHGDIA, ARHGDIB, ARHGEF12, ARHGEF17, ARID4A, ARID5B, ARL2BP, ARL6IP4, ARL8B, ARMC8, ARMCX1, ARMCX3, ARNT, ARPC1A, ARPC2, ARPC4, ARRDC1, ARRDC3, ASAH1, ASCC2, ASNSD1, ASPA, ATAD1, ATF6B, ATF7, ATG3, ATG4B, ATP1B1, ATP1B2, ATP1B3, ATP2A2, ATP5F1A, ATP5F1B, ATP5F1C, ATP5F1D, ATP5F1E, ATP5IF1, ATP5MC1, ATP5MC3, ATP5ME, ATP5MK, ATP5PB, ATP5PF, ATP6AP1, ATP6V0D1, ATP6V1A, ATP6V1D, ATP6V1G1, ATRX, ATXN2, AUP1, AURKAIP1, AXL, AZI2, AZIN1, B2M, B3GAT3, B4GALT1, B4GALT7, BABAM2, BAG6, BAMBI, BASP1, BAX, BAZ2A, BBOX1, BBX, BCL2L1, BDP1, BEX3, BFAR, BHMT, BICC1, BIRC2, BIVM, BKGD, BLCAP, BLOC1S2, BLOC1S4, BLTP1, BLTP2, BLVRA, BORCS7, BORCS8, BPTF, BRD3, BSDC1, BSG, BST2, BTF3, BTG2, BTN2A1, BUB3, BUD31, C11orf58, C12orf75, C16orf89, C18orf21, C19orf25, C1GALT1C1, C1QBP, C1QTNF4, C1R, C1S, C1orf122, C1orf52, C1orf54, C1orf56, C22orf39, C5orf24, C7, CA12, CALCOCO2, CALD1, CALM1, CALM2, CALR, CALU, CAMK2N1, CAMLG, CAND1, CAPN2, CAPN7, CAPZB, CARD19, CARHSP1, CAST, CAV2, CAVIN2, CBL, CBLB, CBX5, CBX6, CBX7, CCDC12, CCDC126, CCDC167, CCDC25, CCDC59, CCDC82, CCDC90B, CCL11, CCL19, CCL2, CCL21, CCL3, CCL3L3, CCL4, CCL4L2, CCL5, CCM2, CCN2, CCND2, CCNDBP1, CCNG1, CCNI, CCNL1, CCPG1, CCR10, CCS, CCT2, CCT3, CCT5, CCT7, CD151, CD24, CD248, CD2BP2, CD302, CD34, CD4, CD44, CD52, CD58, CD74, CD81, CD9, CDC26, CDC27, CDC42, CDC42BPA, CDC42EP3, CDC50A, CDH11, CDK12, CDK2AP2, CDK5RAP3, CDKN1A, CDKN1B, CDO1, CEBPD, CELF1, CEP57, CERCAM, CES1, CETN2, CFAP298, CFD, CFH, CFHR1, CFI, CFL1, CHCHD1, CHCHD10, CHCHD7, CHD1, CHD2, CHD3, CHD4, CHD9, CHIC2, CHLSN, CHMP1B, CHMP2A, CHMP4A, CHMP5, CHN1, CHODL, CHORDC1, CHPT1, CHRAC1, CHRDL1, CHST12, CHSY1, CHURC1, CIAO2A, CIB1, CIRBP, CISD2, CKAP4, CKB, CKS1B, CLDND1, CLEC11A, CLEC14A, CLEC3B, CLIC1, CLIP3, CLPTM1, CLSTN1, CLTC, CLU, CMC1, CMC2, CMPK2, CNGA1, CNIH4, CNOT9, CNRIP1, CNST, COL14A1, COL15A1, COL16A1, COL1A1, COL1A2, COL21A1, COL27A1, COL4A1, COL4A2, COL4A4, COL8A1, COMMD3, COMMD4, COPS7A, COPS8, COPZ2, COQ4, COQ5, CORO1C, COTL1, COX16, COX17, COX20, COX4I2, COX7A1, COX7A2, COX7B, COX7C, COXFA4, COXFA4L2, CP, CPE, CPED1, CPM, CPQ, CPSF7, CPXM1, CREB3L2, CREBL2, CREG1, CRELD1, CRELD2, CREM, CRIP1, CRIP2, CRISPLD2, CRLS1, CRYAB, CRYZ, CSNK1A1, CSNK1E, CSRP2, CST3, CSTF2T, CTBP1, CTBS, CTDSP1, CTDSP2, CTDSPL, CTHRC1, CTNNB1, CTNNBIP1, CTNNBL1, CTSA, CTSB, CTSD, CTSF, CTSH, CTSL, CTSZ, CTTN, CUBN, CUEDC2, CUTA, CUTC, CUX1, CWF19L2, CXCL12, CXCL14, CXCL6, CXXC5, CYBA, CYBC1, CYBRD1, CYCS, CYFIP1, CYGB, CYP1B1, CYP4V2, CYSLTR1, CYSTM1, CYTH3, DAAM2, DAB2, DAP3, DAPK3, DBI, DCAF6, DCAF7, DCAF8, DCBLD2, DCN, DCTD, DCTN5, DCTN6, DCUN1D5, DCXR, DDA1, DDIT3, DDOST, DDRGK1, DDX18, DDX21, DDX24, DDX3X, DDX42, DDX5, DDX60, DECR1, DEFB1, DEK, DEMA1, DENND2B, DEPP1, DERL2, DESI2, DGCR6L, DGUOK, DHRS1, DHRS12, DHRS3, DHRS4, DHX15, DHX9, DIABLO, DIMT1, DIS3, DIXDC1, DKK3, DLC1, DMAP1, DMKN, DNAJA1, DNAJB11, DNAJC16, DNAJC21, DNAJC7, DNASE2, DNMT1, DNPEP, DNPH1, DOK4, DPEP1, DPF2, DPH3, DPM3, DPP7, DPYSL2, DRAM1, DRG1, DSTN, DTWD1, DUSP1, DUSP2, DUSP23, DUSP3, DUSP6, DYM, DYNC1I2, DYNC2I1, DYNC2LI1, DYNLL1, DYNLRB1, DYNLT1, DYNLT2B, DYNLT3, EAPP, EBF1, EBPL, ECH1, ECHS1, ECI2, ECRG4, EDNRA, EDNRB, EEA1, EEF1A1, EEF1AKMT1, EEF1B2, EEF1E1, EEF1G, EEF2, EFCAB14, EFEMP2, EFHC1, EFNB1, EFR3A, EGR1, EHBP1L1, EID1, EIF1AY, EIF2B3, EIF2S2, EIF3D, EIF3E, EIF3I, EIF3K, EIF4A1, EIF4B, EIF4E, EIF4G2, EIF4H, EIF5, EIF5A, EIF5B, ELAVL1, ELL2, ELN, ELOB, ELOC, ELP5, EMC10, EMC2, EMC6, EMCN, EMILIN1, EML4, EMP2, EMP3, ENG, ENOSF1, ENY2, EPAS1, EPC1, EPN1, EPS15, EPSTI1, ERGIC2, ERICH1, ERLEC1, ERO1A, ERP44, ESAM, ETFA, ETFB, ETS1, ETS2, EVA1B, EWSR1, EXOC5, EXOC7, EXOSC4, EXT2, F2R, FAAP20, FABP1, FABP4, FABP5, FAHD1, FAIM2, FAM107B, FAM110B, FAM133B, FAM13C, FAM162A, FAM162B, FAM219B, FAM228B, FAM229B, FAM234A, FAM32A, FAM3C, FAM76A, FAM89A, FAM89B, FAM91A1, FBH1, FBL, FBLN1, FBLN5, FBXO11, FBXO7, FBXW2, FCF1, FCGRT, FDPS, FDX1, FEZ2, FGF1, FGF7, FGL2, FHL1, FHL2, FIBIN, FILIP1, FILIP1L, FIP1L1, FIS1, FKBP14, FKBP8, FKBP9, FLNA, FLRT2, FMO3, FMOD, FN1, FNBP1, FNBP4, FNDC3B, FNIP1, FNIP2, FOLR1, FOS, FOSB, FOXK1, FOXN3, FOXO3, FRA10AC1, FRG1, FRMD4A, FRZB, FST, FTH1, FTL, FTO, FUBP1, FUCA2, FXR1, FXYD1, FXYD4, FXYD5, FXYD6, G0S2, G3BP1, GABARAPL2, GADD45GIP1, GALNT1, GAPDH, GAS1, GAS2, GASK1B, GATA3, GATC, GATM, GBP4, GCC2, GCFC2, GCHFR, GCSH, GDE1, GDF11, GET3, GFER, GFRA1, GFUS, GGA2, GGH, GGT5, GHITM, GJA4, GJA5, GLA, GLB1, GLIPR1, GLIPR2, GLO1, GLOD4, GLRX, GLRX2, GLS, GLT8D2, GLUD1, GLUL, GMFB, GMFG, GMPR2, GNA13, GNAI1, GNAS, GNB1, GNG11, GNG5, GNL1, GNL3, GNPNAT1, GOLGA7, GOLGB1, GOLIM4, GOLM1, GOT2, GPAA1, GPATCH4, GPBP1L1, GPC3, GPM6B, GPR108, GPRC5B, GPX1, GPX3, GPX4, GRAMD2B, GRHPR, GSN, GSPT1, GSTA4, GSTM4, GTF2B, GTF2F1, GTF2I, GTF3A, GTF3C6, GUCY1A2, GULP1, GYPC, H1-0, H1-10, H2AZ1, H2AZ2, HAAO, HACD2, HAGH, HAUS4, HBA2, HBB, HCCS, HCFC1R1, HCLS1, HDDC3, HDHD3, HDHD5, HDLBP, HEBP1, HEPH, HERC2, HERPUD2, HES1, HES4, HEXIM1, HEYL, HGF, HIGD1A, HIKESHI, HINT1, HINT2, HIPK1, HIPK2, HIPK3, HIRIP3, HLA-A, HLA-B, HLA-DPA1, HLA-DPB1, HLA-DQB1, HLA-DRA, HLA-DRB1, HLTF, HMG20B, HMGN2, HMOX2, HNMT, HNRNPA0, HNRNPA1, HNRNPA1L2, HNRNPA2B1, HNRNPA3, HNRNPAB, HNRNPF, HNRNPH1, HNRNPH3, HNRNPL, HNRNPUL2, HOOK3, HOPX, HOXA10, HOXA11, HOXB6, HOXD11, HOXD8, HP1BP3, HRAS, HSBP1L1, HSCB, HSD17B12, HSP90AA1, HSP90AB1, HSPA1A, HSPA1B, HSPA8, HSPA9, HSPB1, HSPB6, HSPH1, HTATIP2, HTRA1, HTRA2, HTT, IAH1, IARS2, ICAM2, ICE1, ID1, ID2, ID3, ID4, IDH2, IDH3B, IDH3G, IDS, IER2, IER3, IER3IP1, IFI16, IFI27, IFI27L2, IFI35, IFI44, IFI44L, IFI6, IFIT1, IFIT3, IFITM1, IFNAR1, IFNGR1, IFT43, IGFBP2, IGFBP3, IGFBP6, IKBIP, IL10RB, IL33R, IL34, ILF2, ILK, IMMP1L, IMMP2L, IMMT, IMP3, IMPDH2, INAFM1, INHBA, INMT, INO80C, INTS11, IPO7, IRF2, IRF2BP2, IRF3, IRF7, ISCA2, ISCU, ISG15, ISLR, ISOC1, ISOC2, ITGA1, ITGA11, ITGA8, ITGAE, ITGAV, ITGB1, ITGB1BP1, ITGB3BP, ITGB5, ITIH5, ITM2B, ITM2C, ITPR2, IVNS1ABP, JADE1, JAGN1, JAK1, JCHAIN, JPT1, JTB, JUN, JUNB, JUND, KARS1, KAZALD1, KCNJ16, KCNJ8, KCTD12, KCTD3, KDELR1, KDELR2, KDM2A, KDM6B, KHK, KIAA1217, KIF1C, KIF5B, KIN, KLF13, KLF6, KLHDC10, KLHDC2, KLHDC3, KMT2A, KMT5B, KNOP1, KPNA3, KPNB1, KRR1, KRT10, KRT17, KRT18, KRT19, KRT8, KRTCAP2, L3HYPDH, LACTB, LAMC3, LAMP1, LAMP2, LAMTOR1, LAMTOR3, LANCL1, LAP3, LAPTM4A, LARP1, LARP7, LASP1, LBH, LDAF1, LDHA, LEMD3, LEPROT, LGALS1, LGALS9, LGALSL, LGMN, LHFPL6, LIFR, LIMA1, LIN7C, LMBRD1, LMCD1, LMF2, LMO7, LOXL1, LPCAT2, LPCAT3, LPL, LRRC58, LRRC59, LSM1, LSM10, LSM12, LSM4, LSM6, LTAP1, LTB, LTBP1, LTBP3, LTBP4, LTBR, LUC7L3, LUM, LURAP1L, LY6E, LYRM7, LYSMD2, LYST, M6PR, MACF1, MACROD1, MAF, MAFB, MAGED1, MAGED2, MAL, MAN2C1, MANF, MAOA, MAP1B, MAP1LC3A, MAP1LC3B, MAP2K1, MAP2K2, MAPDA, MAPK1, MAPK3, MAPKAP1, MAPKAPK2, MARCKS, MAT2B, MATN2, MATN3, MBIP, MBNL1, MBNL2, MBOAT7, MCRIP2, MCUR1, MDFI, MDH1, MDH2, MEAF6, MECOM, MED16, MED21, MED29, MED30, MED4, MED6, MED7, MED8, MEF2C, MEIS1, MEIS2, MEST, METTL25B, METTL26, METTL5, MFAP4, MFGE8, MGLL, MGST1, MGST3, MICA, MICAL2, MICU2, MIDEAS, MIEN1, MIGA1, MINDY2, MINPP1, MIOX, MITD1, MKRN1, MLF2, MLH1, MLLT6, MMADHC, MMP2, MMP23B, MMP24OS, MOAP1, MOB2, MOB4, MORF4L1, MORN4, MOXD1, MPG, MPLKIP, MPV17, MRC2, MRFAP1, MRPL10, MRPL13, MRPL16, MRPL19, MRPL21, MRPL22, MRPL27, MRPL28, MRPL30, MRPL35, MRPL40, MRPL42, MRPL46, MRPL51, MRPL52, MRPL55, MRPS11, MRPS12, MRPS14, MRPS15, MRPS17, MRPS18A, MRPS25, MRPS34, MRPS9, MSC, MSRA, MSRB2, MSRB3, MT-ATP6, MT-CO1, MT-CO3, MT-ND4, MT-ND4L, MT-ND5, MT1E, MT1F, MT1G, MT1H, MT1X, MTERF4, MTFMT, MTHFD2, MTMR2, MTRES1, MTX2, MVB12A, MX1, MX2, MYDGF, MYL12A, MYL12B, MYL3, MYL6, MYL6B, MYL9, MYLIP, MYO1C, MYO9A, N4BP1, NAALADL1, NASP, NAT8, NAT9, NAV2, NAXE, NBDY, NBEAL1, NBL1, NBR1, NCK1, NCK2, NCKAP1, NCOR1, NCOR2, NCSTN, NDN, NDRG2, NDUFA1, NDUFA12, NDUFA5, NDUFA6, NDUFAF8, NDUFB10, NDUFB11, NDUFB2, NDUFB3, NDUFB4, NDUFB5, NDUFB6, NDUFC2, NDUFS2, NDUFS4, NDUFS5, NDUFS6, NDUFS7, NECAP2, NEGR1, NELFCD, NES, NFE2L1, NFIC, NFKB1, NFKB2, NFKBIL1, NHERF2, NIBAN2, NID1, NIFK, NINJ1, NIPA2, NIPBL, NISCH, NIT1, NKIRAS2, NMD3, NME4, NMI, NMT2, NONO, NOP53, NOSTRIN, NOTCH3, NPDC1, NPEPPS, NPM3, NPR1, NPTN, NPY1R, NQO1, NR1D2, NR2F1, NR2F2, NR3C1, NREP, NRGN, NSA2, NSD3, NSMCE1, NSMCE3, NT5DC2, NTHL1, NTN4, NTRK2, NUBP2, NUDC, NUDCD2, NUDCD3, NUDT10, NUDT14, NUDT4, NUMA1, NUPR1, NUS1, OARD1, OAS3, OASL, OAT, OAZ1, OAZ2, OCIAD2, ODAD3, OGA, OGFR, OGN, OGT, OLFML3, OMD, ORC4, ORC5, ORMDL2, OSBPL8, OSBPL9, OTUD4, P2RX4, P3H3, PABIR1, PABPC1, PABPC4, PABPN1, PACS1, PAGR1, PAH, PAIP1, PAIP2, PAM, PAPOLA, PARK7, PARP1, PARP10, PARP14, PARP2, PARP9, PBDC1, PBXIP1, PCDH9, PCF11, PCGF1, PCGF5, PCK1, PCM1, PCNA, PCNP, PCNX4, PCSK1N, PCYOX1, PDCD10, PDCD6IP, PDE4D, PDGFA, PDGFC, PDGFRA, PDGFRB, PDHB, PDIA3, PDLIM2, PDXK, PDZK1, PDZK1IP1, PEBP1, PEPD, PEX10, PFDN2, PFDN4, PFDN6, PFKL, PFKM, PFN1, PGAM1, PGAP4, PGF, PGK1, PHACTR4, PHAX, PHB1, PHB2, PHF10, PHF20, PHF3, PHF5A, PHKB, PHLDB1, PHPT1, PHTF2, PHYH, PHYKPL, PIAS1, PIAS2, PICALM, PIGBOS1, PIGK, PIK3R1, PIM3, PIN1, PIP5K1B, PIP5K1C, PJA1, PJA2, PKP4, PLA2G12A, PLA2G4A, PLA2G4C, PLAC9, PLAU, PLAUR, PLCL1, PLGRKT, PLN, PLPBP, PLSCR1, PLSCR4, PLTP, PMP22, PMPCB, PMVK, PNN, PNRC2, POFUT4, POGLUT3, POLR1H, POLR2A, POLR2C, POLR2F, POLR2G, POLR2I, POLR2J3, POLR2K, POLR2L, POLR3GL, POMP, POP5, POSTN, PPA1, PPCS, PPDPF, PPFIA1, PPFIBP1, PPHLN1, PPIC, PPIE, PPIL3, PPIL4, PPP1CA, PPP1CC, PPP1R15A, PPP1R2, PPP1R3C, PPP2R1A, PPP2R2A, PPP2R2D, PPP3CA, PPP4R1, PPP4R3B, PRADC1, PRAP1, PRCP, PRDM2, PRDX1, PRDX2, PRDX3, PRELID3B, PRELP, PREPL, PRKAG1, PRKAR2A, PRKCI, PRKCSH, PRKD3, PRKDC, PRKG1, PRKRIP1, PRMT2, PRNP, PRP4K, PRPF31, PRPSAP2, PRR13, PRRC2B, PRSS23, PRXL2A, PSMA1, PSMA2, PSMA4, PSMA7, PSMB1, PSMB2, PSMB3, PSMB5, PSMB7, PSMB8, PSMC2, PSMD1, PSMD12, PSMD13, PSMD14, PSMD2, PSMD6, PSMD8, PSME1, PSME2, PSMG4, PTDSS1, PTEN, PTGDS, PTGER1, PTGES, PTGES2, PTGES3, PTGIR, PTK7, PTN, PTP4A1, PTPN12, PTPRK, PTPRN2, PTPRS, PTS, PTTG1IP, PUS7L, PXDC1, PXDN, PXMP2, PYM1, QKI, QTRT1, RAB11A, RAB13, RAB28, RAB2A, RAB34, RAB40B, RAB5A, RABAC1, RABEP1, RABGGTB, RAC1, RAD23A, RAI14, RAMP1, RAMP2, RAN, RANBP1, RAP1A, RAP1B, RAP2A, RAPGEF5, RAPH1, RARRES1, RARRES2, RARS1, RASGRP2, RASSF4, RBBP4, RBBP6, RBCK1, RBFA, RBIS, RBL2, RBM14, RBM22, RBM25, RBM26, RBM39, RBM4, RBM47, RBM6, RBM7, RBM8A, RBMS1, RBMS3, RBMX2, RBP1, RCHY1, RDH14, RECQL, REM1, RENBP, RERE, RERG, REV3L, REXO2, REXO4, RGS10, RGS16, RGS2, RGS5, RHOA, RHOB, RHOBTB3, RHOC, RIC8A, RICTOR, RIDA, RILPL2, RIOK3, RNASE1, RNASE4, RNASEH2B, RNASEK, RND3, RNF10, RNF11, RNF13, RNF130, RNF19A, RNF216, RNF38, RNF5, RNF7, RNH1, RNMT, RNPEP, RO60, ROCK1, ROCK2, RPA1, RPE, RPF1, RPL10, RPL10A, RPL11, RPL12, RPL13, RPL14, RPL17, RPL18, RPL18A, RPL21, RPL22, RPL22L1, RPL24, RPL27A, RPL28, RPL29, RPL30, RPL31, RPL32, RPL35, RPL35A, RPL36, RPL36A, RPL36AL, RPL37, RPL37A, RPL38, RPL39L, RPL4, RPL41, RPL5, RPL6, RPL7A, RPL9, RPLP0, RPLP1, RPLP2, RPP21, RPS10, RPS11, RPS12, RPS13, RPS14, RPS15, RPS15A, RPS16, RPS17, RPS18, RPS2, RPS20, RPS21, RPS23, RPS24, RPS25, RPS26, RPS27, RPS27A, RPS27L, RPS29, RPS3, RPS4X, RPS5, RPS6, RPS8, RPS9, RPSA, RRAD, RRAS, RRBP1, RRP15, RRP7A, RSBN1L, RSU1, RTL8A, RTN2, RTRAF, RUNX1T1, RUSC1, RWDD1, S100A1, S100A10, S100A11, S100A4, SAFB, SAMD9, SAMHD1, SAP30L, SAR1A, SARAF, SAT1, SAT2, SCAMP3, SCAND1, SCARB2, SCOC, SDCBP, SDCCAG8, SDHAF3, SDHB, SDR39U1, SEC11A, SEC11C, SEC22C, SEC61B, SEC61G, SEC63, SECISBP2L, SELENBP1, SELENOH, SELENOK, SELENON, SELENOP, SELENOS, SELENOT, SELENOW, SEMA5A, SEPTIN10, SEPTIN11, SEPTIN7, SERINC1, SERINC3, SERPINA1, SERPINB1, SERPINB9, SERPINF1, SERPING1, SERPINI1, SET, SEZ6L2, SF1, SF3A3, SF3B4, SF3B6, SFRP1, SFRP4, SFXN3, SGCB, SH3BGRL, SH3BGRL3, SH3YL1, SHISA3, SIAE, SIL1, SIRT7, SKA2, SKIL, SKP1, SLA, SLBP, SLC12A1, SLC17A5, SLC25A11, SLC25A4, SLC25A6, SLC27A3, SLC27A5, SLC30A7, SLC35A4, SLC37A4, SLC38A2, SLC44A2, SLC4A2, SLC67A1, SLC7A7, SLC9D1, SLCO3A1, SLFN5, SLIRP, SLMAP, SLPI, SLX9, SMAD2, SMAD5, SMAP2, SMARCA2, SMARCA5, SMARCB1, SMARCE1, SMC3, SMIM19, SMIM24, SMIM26, SMIM29, SMNDC1, SMUG1, SMURF2, SNAI2, SNCG, SNRK, SNRNP70, SNRPB, SNRPB2, SNRPC, SNRPD3, SNRPE, SNRPG, SNRPN, SNUPN, SNW1, SNX13, SNX18, SNX4, SNX9, SOD1, SOD3, SORBS2, SORL1, SOX4, SPAG9, SPARC, SPARCL1, SPART, SPCS3, SPG21, SPIN1, SPINT2, SPON2, SPP1, SPPL2A, SPRY1, SPTSSA, SRGN, SRP14, SRP19, SRP54, SRP9, SRPK1, SRPX, SRRM2, SRSF10, SRSF2, SRSF3, SRSF5, SRSF6, SS18L2, SSB, SSBP3, SSPN, SSR2, SSR3, SSR4, SSTR2, ST3GAL1, ST6GALNAC6, STAG1, STAMBP, STARD10, STARD7, STAT1, STAT3, STIM2, STING1, STK17B, STK25, STOM, STOML2, STON1, STRAP, STRN3, STT3B, STX3, STX8, SUCNR1, SUGP2, SUGT1, SULT1A1, SUMO3, SUPT4H1, SURF2, SURF4, SVEP1, SVIL, SYAP1, SYF2, SYMPK, SYNE2, SYNGR2, SYNPO, SYNPO2, SYNRG, SYPL1, SZRD1, TAC1, TAF12, TAGLN, TAGLN2, TALDO1, TANC1, TAOK3, TAPBP, TAPBPL, TARDBP, TASOR, TAX1BP1, TBC1D17, TBC1D20, TBC1D7, TBCA, TBCB, TBX3, TBXA2R, TCEA1, TCEA2, TCEAL1, TCEAL3, TCEAL7, TCEAL9, TCF21, TCF25, TCF4, TCTN1, TDG, TECR, TENT4B, TENT5A, TEX264, TFDP1, TFG, TGFBI, TGFBR2, TGM2, THAP3, THAP5, THAP7, THBS2, THOC2, THOC7, THRA, THSD4, THYN1, TIMCC, TIMM10, TIMM13, TIMM17B, TIMM21, TIMM50, TIMM9, TIMP1, TIMP3, TINAGL1, TKT, TLE1, TLE2, TLE5, TLN1, TM4SF1, TM9SF2, TMA16, TMA7, TMBIM1, TMBIM6, TMED1, TMED2, TMED3, TMED5, TMEM106B, TMEM107, TMEM115, TMEM119, TMEM123, TMEM134, TMEM141, TMEM14A, TMEM14B, TMEM14C, TMEM150A, TMEM160, TMEM167A, TMEM175, TMEM176A, TMEM176B, TMEM179B, TMEM183A, TMEM208, TMEM216, TMEM222, TMEM223, TMEM242, TMEM245, TMEM256, TMEM33, TMEM41B, TMEM47, TMEM50A, TMEM59, TMEM70, TMEM98, TMOD3, TMPO, TMSB10, TMSB4X, TMT1A, TMTC1, TMX4, TNC, TNFAIP2, TNFAIP3, TNFRSF12A, TNFRSF14, TNFSF13B, TNRC18, TNRC6A, TNS1, TOB1, TOMM22, TOMM5, TOR1AIP1, TOR1AIP2, TP53I11, TP53I13, TPGS2, TPI1, TPM1, TPM2, TPM3, TPM4, TPPP3, TPRKB, TRA2A, TRA2B, TRAM1, TRIAP1, TRIM28, TRIM56, TRIM69, TRIM8, TRIQK, TRIR, TRMT112, TRPM7, TRUB2, TSC22D1, TSFM, TSG101, TSHZ2, TSN, TSPAN1, TSPAN6, TSPAN7, TSPO, TSPYL2, TSSC4, TSTD1, TTC1, TTC14, TTC19, TTC28, TTR, TUBA1A, TUBA1C, TUBB, TUBG2, TUFM, TUG1, TVP23B, TWF1, TWF2, TXN, TXNDC15, TXNDC17, TXNIP, TYMP, TYROBP, TZMP1, U2AF1L4, U2SURP, UACA, UBA1, UBA2, UBA52, UBB, UBE2B, UBE2D2, UBE2D3, UBE2E1, UBE2F, UBE2J1, UBE2J2, UBE2K, UBE2L3, UBE2L6, UBE2N, UBE2V1, UBE2V2, UBE2W, UBL3, UBL4A, UBL5, UBTF, UBXN1, UBXN7, UCHL3, UFM1, UGCG, UGT2B7, UMOD, UNC5B, UPF2, UPP1, UQCC3, UQCC4, UQCR10, UQCR11, UQCRC2, UQCRQ, USF2, USP11, USP16, USP22, USP53, UTP11, UTP3, UTRN, VAMP5, VAPA, VASP, VAT1, VCAM1, VCAN, VDAC1, VDAC2, VDAC3, VEGFB, VEZF1, VGLL4, VIM, VIRMA, VKORC1, VMA12, VMA21, VMP1, VPS16, VPS29, VPS72, WAC, WAPL, WASHC3, WASHC4, WBP4, WDR26, WDR33, WDR43, WDR46, WEE1, WFDC1, WFDC2, WFS1, WIPF1, WLS, WNK1, WSB1, WTAP, XAF1, XPA, XRCC1, XRCC5, XRCC6, XRN2, XTBD1, YES1, YIF1A, YJU2B, YPEL5, YTHDC1, YWHAB, YWHAE, YWHAZ, ZBTB38, ZBTB44, ZC3H11A, ZC3H13, ZC3H15, ZC3H6, ZCCHC24, ZDHHC6, ZEB2, ZFAND6, ZFP36, ZFP36L1, ZFP36L2, ZFR, ZFYVE16, ZFYVE21, ZMAT2, ZMPSTE24, ZNF146, ZNF148, ZNF207, ZNF264, ZNF275, ZNF281, ZNF322, ZNF326, ZNF397, ZNF493, ZNF503, ZNF580, ZNF593, ZNF638, ZNF644, ZNF680, ZNF706, ZNF770, ZNF814, ZNHIT1, ZSCAN18, ZYX, ZZEF1
Column: CTM2-12-e1010-s009.xlsx-PTdeg_20220519-Fib_Myo_Peri_Mes
Caption: Supporting Information  Click here for additional data file

Paper: PMC9460484 (part 1 of 6)
